Paper: PMC8409285
Gene lists read by software from the paper's tables and supplementary files (Rummagene). Names were converted to human gene symbols, whatever the organism studied; row order is not kept.

Column: FEB4-11-2655-s001.docx-0-Gene
Caption: on LightCycle480 II. The primer pairs for each target gene are listed in Table **S1**  Fig. S1. The expression of ZIPK in stable cell lines.Fig. S2. The sensitivity to cisplatin in HGC27 and SGC7901 cell lines.TableS1. Sequences of primers used in this study.TableS2. Reagent source used in this study  Click here for additional data file
Genes (9): GAPDH, MVP, ABCB1, OTUD1, THOC1, G3BP2, DAPK3, IL6, ABCG2
